Paper: PMC8025308
Gene lists read by software from the paper's tables and supplementary files (Rummagene). Names were converted to human gene symbols, whatever the organism studied; row order is not kept.

Column: rsob.200405.nxml-Table_3-Unnamed_4
Caption: in the cellular response to nitrogen stress and altered TOR signalling (figure 8 and **table 3**)  Functionally validated targets and specific information about their phosphorylation. ‘Non-cell-cycle-regulated’ molecules on which there is one or more sites at which phosphorylation levels fluctuate in response to an insult, for which the corresponding gene deletion strain shows altered fitness upon nitrogen stress or exposure to Torin1. Specific S. pombe IDs, gene names, phosphorylation site being regulated, product description and human orthologues are indicated. GO-term analysis has been used to identify the biological function that has been previously assigned to each molecule. Upward, or downward, pointing arrows indicate enhancement or reduction in phosphorylation respectively. The colour code indicates the specific perturbation for which fluctuation in phosphorylation at the site was identified; black, nitrogen stress of wild-type; blue, nitrogen stress of ssp2::ura4+; red, nitrogen stress of cdc2.asM17; green, Torin1 addition to wild-type. Sites identified in nitrogen stress cultures of: ↓ WT ↓ no Cdc2 ↓ AMPK or cultures added ↓ Torin1humanorthologueABCB1PAQR3ATP5MENEDD4PAF1ARID1TSC2BIN1TTC17WDFY3RPS10MYO5FLAD1AHSA1DIP2A
Genes (14): BIN1, PAQR3, ATP5ME, PAF1, MYO5A, NEDD4, RPS10, TTC17, TSC2, AHSA1, FLAD1, DIP2A, ABCB1, WDFY3
